Paper: PMC4047469
Gene lists read by software from the paper's tables and supplementary files (Rummagene). Names were converted to human gene symbols, whatever the organism studied; row order is not kept.

Column: supp_M113.034173_mcp.M113.034173-3.xlsx-E3810_interactors-Gene_Names_leading
Caption: Supplemental Data
Genes (17): CSNK1E DDR2 EPHA2 LYN MAP4K4 MTIF2 NIPSNAP1 NIPSNAP2 NQO1 NQO2 PDGFRA QPRT RABGGTA RIPK2 SRC TXN UBTF

Column: supp_M113.034173_mcp.M113.034173-3.xlsx-non_outliers_for_sample_A-Gene_Names_leading
Caption: Supplemental Data
Genes (764): AATF ABCF1 ABCF2 ACADVL ACBD5 ACIN1 ACTA1 ACTB ACTBL2 ACTN1 ADAR AEBP2 AGK AHCTF1 AIFM1 AIMP2 AKAP8L ANAPC7 ANKRD17 ANKRD28 ANP32A ANP32B ANP32D ANP32E AP2M1 AP3B1 AP3B2 AP3D1 AP3M1 APEH APLP2 ARF1 ARF4 ARGLU1 ARHGEF2 ARIH1 ARK2N ASCC3 ASPH ATAD3A ATAD3B ATE1 ATL2 ATP5F1B ATP5F1C ATP5PO ATXN2L BAG2 BAP1 BAZ1B BCLAF1 BRD2 BRD4 BRIX1 BUB3 C11orf58 C1QBP C1orf35 CAD CALU CAND1 CAND2 CANX CAPN1 CAPN13 CAPN2 CAPRIN1 CAPZA1 CBX8 CCDC47 CCDC59 CCT3 CCT4 CCT5 CDC73 CDK11A CDK11B CDK9 CEBPZ CENPB CEP170 CFL1 CHCHD3 CHD1 CHD3 CHD4 CHERP CHLSN CIAO2A CKAP4 CLP1 CLSTN1 CMSS1 COIL COPA COPB1 COPE COPG1 COPS2 COPS3 COX5A COX5B COX6C COXFA4 CPSF3 CSNK1D CSNK1E CSNK2A1 CSNK2A2 CSNK2B CSPG4 CSTF1 CTCF CTDP1 CTPS1 CTR9 CWC22 CYC1 DAP3 DCAF1 DCAF8 DCK DDA1 DDB1 DDOST DDR2 DDX1 DDX10 DDX17 DDX18 DDX21 DDX24 DDX27 DDX39A DDX3X DDX41 DDX47 DDX5 DDX50 DDX52 DDX55 DHRS2 DHX15 DHX30 DHX36 DHX37 DHX57 DHX9 DIMT1 DIS3L2 DKC1 DLC1 DNAJA2 DNAJC9 DNTTIP2 DPM1 DRG1 DYNC1H1 EBNA1BP2 EEF1A1 EEF1B2 EEF1D EEF1E1 EEF1G EEF2 EFTUD2 EIF2AK2 EIF2B4 EIF2B5 EIF2S3 EIF3A EIF3CL EIF3D EIF3I EIF3K EIF4A1 EIF4A3 EIF4G1 EIF5A EIF5B ELAVL1 ELFN1 EMD ENAH ENO1 ENY2 EPHA2 EPRS1 ERAL1 ERICH1 EXOG EXOSC10 EXOSC2 EXOSC3 EXOSC4 EXOSC6 EXOSC7 EXOSC9 FAM120A FAM91A1 FAU FBL FBXO2 FBXO22 FLAD1 FMNL2 FMR1 FTSJ3 FXR1 G3BP1 G3BP2 GADD45GIP1 GANAB GAPDH GAR1 GEMIN4 GEMIN5 GIGYF2 GLUL GLYR1 GNB4 GNL2 GNL3 GNL3L GOLGA2 GOLIM4 GPATCH4 GPC1 GPC4 GRSF1 GRWD1 GTF2A2 GTF2I GTF3C1 GTF3C2 GTPBP4 H1-0 H1-10 H1-2 H1-3 H1-4 H1-5 H2AC18 H2AC21 H2AZ1 H3-7 H3C1 HARS2 HDAC1 HEATR1 HLTF HMX3 HNRNPA0 HNRNPA1 HNRNPA2B1 HNRNPA3 HNRNPAB HNRNPC HNRNPD HNRNPDL HNRNPF HNRNPH1 HNRNPH2 HNRNPK HNRNPL HNRNPM HNRNPR HNRNPU HNRNPUL1 HNRNPUL2 HP1BP3 HSD17B10 HSP90AA1 HSP90AB1 HSP90B1 HSPA5 HSPA8 HSPA9 HSPD1 HTATSF1 HYDIN IARS1 IFIT5 IGF2BP1 IGF2BP2 IGF2BP3 ILF2 ILF3 IMMT IPO5 IPO7 IQGAP1 IWS1 JMJD6 KARS1 KCMF1 KHDRBS1 KIF2A KNOP1 KPNA1 KPNA2 KPNA3 KPNA4 KPNA6 KPNB1 KRI1 KRR1 LARP4 LARP7 LAS1L LDHA LDHB LEO1 LGALS1 LMNA LRPPRC LRRC59 LSM2 LSM4 LSM6 LSM8 LTV1 LUC7L2 LYAR LYN MACROH2A1 MACROH2A2 MAK16 MAP4K4 MATR3 MCM2 MCM6 MCM7 MEPCE MEST MGST3 MKI67 MMS19 MRPL11 MRPL12 MRPL13 MRPL14 MRPL15 MRPL16 MRPL18 MRPL2 MRPL20 MRPL21 MRPL22 MRPL23 MRPL24 MRPL28 MRPL3 MRPL32 MRPL33 MRPL34 MRPL38 MRPL39 MRPL40 MRPL41 MRPL43 MRPL44 MRPL45 MRPL46 MRPL47 MRPL48 MRPL50 MRPL51 MRPL53 MRPL54 MRPL57 MRPL58 MRPL9 MRPS10 MRPS12 MRPS14 MRPS15 MRPS16 MRPS17 MRPS18A MRPS18B MRPS2 MRPS21 MRPS22 MRPS24 MRPS25 MRPS26 MRPS31 MRPS34 MRPS35 MRPS5 MRPS6 MRPS7 MRPS9 MRTO4 MT-CO2 MTDH MTHFR MTIF2 MTREX MYBBP1A MYH10 MYH9 MYL6 MYO9B NACA NAF1 NAP1L1 NAP1L4 NARS2 NCBP1 NCBP2 NDUFS2 NDUFS3 NIFK NIP7 NIPSNAP1 NIPSNAP2 NMNAT1 NOC2L NOC3L NOL6 NOP10 NOP56 NOP58 NPM1 NQO1 NQO2 NSA2 NSUN2 NUCLEOLIN NUDT21 NUP37 OLA1 P3H4 P4HB PABPC1 PABPC4 PABPN1 PAF1 PAIP1 PARP1 PCBP1 PCNA PDE12 PDE3A PDE4D PDGFRA PDIA6 PDXK PES1 PGAM5 PGRMC1 PGRMC2 PHAX PHB1 PINX1 PIP5K1A PLPBP PNISR POLR1C POLR2A POLR2B POLR2D POLR2E POLR2G POLR2H POLR2J POLR2L POLRMT POP7 PPIA PPP1CC PPP2R2A PPP6R1 PPP6R3 PRDX1 PRDX2 PRDX3 PRDX6 PRKCSH PRKDC PRKRA PRMT5 PRPF19 PRPF3 PRPF31 PRPF40A PRPF8 PRPS2 PRRC2A PRRC2C PSIP1 PSMA5 PSMA6 PSMA7 PSMB2 PSMC1 PSMC3 PSMC4 PSMC5 PSMC6 PSMD3 PTAR1 PTCD1 PTCD3 PUM3 PURB PWP1 QPRT RAB10 RAB11B RAB15 RAB1B RAB2A RABGGTA RABGGTB RACK1 RALY RANBP1 RAP1A RARS1 RBBP4 RBFOX2 RBM10 RBM14 RBM15 RBM17 RBM25 RBM28 RBM4 RBMX RCN1 RCN2 RFC1 RHOC RIF1 RIOK1 RIOK2 RIPK2 RMDN3 RO60 RPA1 RPA3 RPF2 RPL10 RPL10A RPL11 RPL12 RPL13 RPL13A RPL14 RPL15 RPL17 RPL18 RPL18A RPL19 RPL21 RPL22 RPL22L1 RPL23 RPL24 RPL26 RPL27 RPL27A RPL28 RPL29 RPL30 RPL31 RPL32 RPL34 RPL35 RPL36 RPL36AL RPL37A RPL38 RPL5 RPL6 RPL7 RPL7A RPL8 RPLP0 RPLP1 RPLP2 RPN1 RPP14 RPP25 RPP38 RPS11 RPS12 RPS13 RPS16 RPS17 RPS18 RPS19BP1 RPS2 RPS20 RPS21 RPS23 RPS24 RPS25 RPS26 RPS27A RPS27L RPS28 RPS29 RPS3A RPS4X RPS5 RPS7 RPS8 RPS9 RPSA RRBP1 RRP1 RRP12 RRP15 RRP1B RRP9 RTCB RTF1 RTRAF RUVBL1 SAP30BP SART1 SCAF11 SDC1 SEC63 SEPSECS SERBP1 SERPINB9 SERPINH1 SET SF3A3 SF3B1 SF3B2 SF3B4 SF3B6 SIRT1 SKIC8 SKP1 SLC25A1 SLC25A5 SLC25A6 SLC3A2 SLIRP SLX9 SMARCA4 SMARCA5 SMC1A SNRNP200 SNRNP70 SNRPA SNRPA1 SNRPB SNRPB2 SNRPD1 SNRPD3 SNRPE SNU13 SON SP140L SPOUT1 SRC SRP14 SRP19 SRP54 SRP68 SRP72 SRP9 SRPK1 SRRM2 SRRT SRSF10 SRSF2 SRSF3 SRSF4 SRSF6 SRSF7 SRSF9 SSB SSR1 SSR4 SSRP1 ST13 STAU1 STAU2 STRAP SURF2 SURF6 SYNE1 TAF1 TARDBP TBL2 TCOF1 TCP1 THRAP3 TMA16 TNPO1 TOE1 TOMM22 TOMM40 TOP1 TPM3 TPM4 TPR TRA2A TRA2B TRIM25 TRIM26 TRIM44 TRIP12 TRMT10C TRMT6 TSLIG3A TTC19 TUBA1C TUBAL3 TUBB3 TUBB6 TUFM TUT1 TXN TXNDC5 U2AF1 U2AF2 UBA1 UBE2H UBR4 UBTF UQCRC2 USO1 USP7 USP9X VCP VDAC2 VDAC3 VEZF1 VIM WDR18 WDR77 XPO1 XRCC6 XRN2 YARS1 YBX1 YTHDC2 YTHDF2 YWHAE YWHAG YWHAQ YWHAZ ZC3H15 ZC3H18 ZC3H8 ZCCHC3 ZCCHC8 ZFP91 ZFR ZNF207 ZNF326 ZNF638 ZNF768 ZRANB2

Column: supp_M113.034173_mcp.M113.034173-3.xlsx-min_2_pept_and_1_RC-Gene_Names_leading
Caption: Supplemental Data
Genes (1055): AATF ABCF1 ABCF2 ACADVL ACBD5 ACIN1 ACTA1 ACTB ACTBL2 ACTN1 ACTN4 ADAR ADARB1 AEBP2 AFG2B AGK AHCTF1 AHCY AHCYL1 AIFM1 AIMP1 AIMP2 AKAP8 AKAP8L ALDH3A2 ALKBH8 ANAPC1 ANAPC4 ANAPC5 ANAPC7 ANKHD1 ANKRD17 ANKRD28 ANKRD44 ANKRD50 ANKRD52 ANKZF1 ANP32A ANP32B ANP32D ANP32E ANXA2 AP2A1 AP2B1 AP2M1 AP3B1 AP3B2 AP3D1 AP3M1 AP3S1 APBA2 APEH APLP2 APOBEC3B APOBEC3F ARCN1 ARF1 ARF4 ARF5 ARGLU1 ARHGEF2 ARIH1 ARK2N ARL1 ART4 ASCC3 ASNS ASPH ATAD3A ATAD3B ATE1 ATL2 ATP2A2 ATP5F1B ATP5F1C ATP5ME ATP5MG ATP5MK ATP5PB ATP5PD ATP5PO ATXN2L BAG2 BANF1 BAP1 BAX BAZ1B BCLAF1 BMS1 BOLA2 BOP1 BRD2 BRD3 BRD4 BRIX1 BUB3 C11orf58 C1QBP C1orf35 CAD CALU CAND1 CAND2 CANX CAPN1 CAPN13 CAPN2 CAPRIN1 CAPZA1 CBX8 CCDC47 CCDC59 CCNT1 CCNT2 CCT3 CCT4 CCT5 CCT6A CCT7 CCT8 CDC23 CDC42 CDC5L CDC73 CDK11A CDK11B CDK9 CEBPZ CENPB CEP170 CFL1 CHCHD3 CHD1 CHD2 CHD3 CHD4 CHD7 CHERP CHLSN CIAO2A CKAP4 CLP1 CLSTN1 CMAS CMSS1 COIL COL6A3 COPA COPB1 COPB2 COPE COPG1 COPG2 COPS2 COPS3 COPS4 COX5A COX5B COX6C COX7A2 COXFA4 CPSF1 CPSF2 CPSF3 CPSF4 CSNK1A1 CSNK1D CSNK1E CSNK2A1 CSNK2A2 CSNK2B CSPG4 CST6 CSTF1 CTCF CTDP1 CTPS1 CTR9 CUL4B CWC22 CWC27 CYB5B CYB5R3 CYC1 CYFIP1 DAD1 DAP3 DARS1 DCAF1 DCAF8 DCAF8L1 DCD DCK DCTPP1 DDA1 DDB1 DDOST DDR2 DDX1 DDX10 DDX17 DDX18 DDX20 DDX21 DDX24 DDX27 DDX28 DDX31 DDX39A DDX3X DDX3Y DDX41 DDX46 DDX47 DDX5 DDX50 DDX52 DDX54 DDX55 DDX6 DHPS DHRS2 DHX15 DHX30 DHX32 DHX36 DHX37 DHX57 DHX9 DIABLO DIDO1 DIMT1 DIS3L2 DKC1 DLC1 DLGAP5 DNAJA2 DNAJA3 DNAJC9 DNTTIP2 DPM1 DRG1 DYNC1H1 EBNA1BP2 EEF1A1 EEF1B2 EEF1D EEF1E1 EEF1G EEF2 EFTUD2 EIF2AK2 EIF2B3 EIF2B4 EIF2B5 EIF2S3 EIF3A EIF3B EIF3CL EIF3D EIF3E EIF3G EIF3I EIF3K EIF4A1 EIF4A3 EIF4G1 EIF5A EIF5B ELAVL1 ELFN1 ELOC ELP3 EMD EMG1 ENAH ENO1 ENO3 ENY2 EPDR1 EPHA2 EPRS1 ERAL1 ERICH1 ESF1 ESYT1 EXOG EXOSC10 EXOSC2 EXOSC3 EXOSC4 EXOSC6 EXOSC7 EXOSC9 EZH2 FAF2 FAM120A FAM91A1 FAR1 FARS2 FAS FAU FBL FBXO2 FBXO22 FEM1B FGFR1 FLAD1 FLNA FLNC FMNL2 FMR1 FTSJ3 FUBP1 FUS FXR1 FXR2 G3BP1 G3BP2 GADD45GIP1 GALK1 GANAB GAPDH GAR1 GBE1 GCN1 GEMIN4 GEMIN5 GIGYF2 GLUL GLYR1 GNB4 GNL2 GNL3 GNL3L GOLGA2 GOLIM4 GPATCH4 GPC1 GPC4 GPS1 GRSF1 GRWD1 GSTP1 GTF2A2 GTF2I GTF3C1 GTF3C2 GTF3C3 GTF3C4 GTPBP1 GTPBP4 GYS1 H1-0 H1-10 H1-2 H1-3 H1-4 H1-5 H2AC18 H2AC21 H2AX H2AZ1 H2BC12L H3-3A H3-7 H3C1 H3C14 HACD3 HADH HADHB HARS2 HAX1 HDAC1 HEATR1 HEATR3 HEXIM2 HLTF HMX3 HNRNPA0 HNRNPA1 HNRNPA2B1 HNRNPA3 HNRNPAB HNRNPC HNRNPD HNRNPDL HNRNPF HNRNPH1 HNRNPH2 HNRNPH3 HNRNPK HNRNPL HNRNPM HNRNPR HNRNPU HNRNPUL1 HNRNPUL2 HP1BP3 HSD17B10 HSP90AA1 HSP90AB1 HSP90B1 HSPA5 HSPA8 HSPA9 HSPD1 HTATSF1 HYDIN IARS1 IFIT1 IFIT5 IGF2BP1 IGF2BP2 IGF2BP3 IGHMBP2 IK ILF2 ILF3 IMMT IPO11 IPO5 IPO7 IPO8 IQGAP1 IQGAP3 ISG20L2 ITGAV IWS1 JMJD6 KARS1 KCMF1 KHDRBS1 KHSRP KIF2A KNOP1 KPNA1 KPNA2 KPNA3 KPNA4 KPNA6 KPNB1 KRI1 KRR1 LACTB LARP4 LARP4B LARP7 LAS1L LBR LDHA LDHB LEO1 LGALS1 LMNA LRPPRC LRRC59 LSG1 LSM2 LSM4 LSM6 LSM8 LTV1 LUC7L2 LUZP1 LYAR LYN MACROH2A1 MACROH2A2 MAGED2 MAK16 MAP4K4 MAPK9 MATR3 MCM2 MCM4 MCM5 MCM6 MCM7 MEPCE MEST MGST3 MKI67 MMS19 MPDU1 MPHOSPH6 MRPL11 MRPL12 MRPL13 MRPL14 MRPL15 MRPL16 MRPL18 MRPL2 MRPL20 MRPL21 MRPL22 MRPL23 MRPL24 MRPL28 MRPL3 MRPL32 MRPL33 MRPL34 MRPL38 MRPL39 MRPL40 MRPL41 MRPL43 MRPL44 MRPL45 MRPL46 MRPL47 MRPL48 MRPL50 MRPL51 MRPL52 MRPL53 MRPL54 MRPL55 MRPL57 MRPL58 MRPL9 MRPS10 MRPS12 MRPS14 MRPS15 MRPS16 MRPS17 MRPS18A MRPS18B MRPS2 MRPS21 MRPS22 MRPS23 MRPS24 MRPS25 MRPS26 MRPS28 MRPS31 MRPS33 MRPS34 MRPS35 MRPS5 MRPS6 MRPS7 MRPS9 MRTO4 MSH2 MSH6 MT-CO2 MTCH2 MTDH MTHFD1 MTHFR MTIF2 MTO1 MTPAP MTREX MYBBP1A MYH10 MYH9 MYL6 MYO1B MYO1C MYO9B NACA NAF1 NAMPT NAP1L1 NAP1L4 NARS2 NCBP1 NCBP2 NDUFA10 NDUFA13 NDUFS2 NDUFS3 NDUFS8 NEMF NES NIFK NIP7 NIPSNAP1 NIPSNAP2 NKRF NLRP2 NMNAT1 NOC2L NOC3L NOL10 NOL6 NOL9 NOM1 NONO NOP10 NOP56 NOP58 NPEPPS NPM1 NQO1 NQO2 NSA2 NSUN2 NSUN5 NTPCR NUCLEOLIN NUDT21 NUP107 NUP133 NUP160 NUP205 NUP37 OAS3 OAT OLA1 P3H4 P4HB PABPC1 PABPC3 PABPC4 PABPN1 PAF1 PAICS PAIP1 PARP1 PCBP1 PCK2 PCNA PDE12 PDE3A PDE4D PDGFRA PDIA6 PDXK PES1 PFKL PFKM PFKP PGAM5 PGRMC1 PGRMC2 PHAX PHB1 PHF5A PINX1 PIP5K1A PKM PLPBP PNISR POLR1A POLR1C POLR1E POLR2A POLR2B POLR2D POLR2E POLR2G POLR2H POLR2I POLR2J POLR2L POLR3A POLRMT POP4 POP7 POR PPAN PPIA PPIG PPP1CB PPP1CC PPP2R1A PPP2R2A PPP6R1 PPP6R3 PRDX1 PRDX2 PRDX3 PRDX6 PRKAG1 PRKCSH PRKDC PRKRA PRMT5 PRPF19 PRPF3 PRPF31 PRPF40A PRPF6 PRPF8 PRPS2 PRPSAP1 PRRC2A PRRC2C PSIP1 PSMA2 PSMA3 PSMA5 PSMA6 PSMA7 PSMB2 PSMB5 PSMC1 PSMC3 PSMC4 PSMC5 PSMC6 PSMD1 PSMD2 PSMD3 PTAR1 PTCD1 PTCD3 PTMA PTRH2 PUM3 PURB PWP1 PYGB PYGL QPRT RAB10 RAB11B RAB15 RAB18 RAB1B RAB29 RAB2A RAB32 RAB5C RAB6A RABGGTA RABGGTB RAC1 RACK1 RALY RANBP1 RAP1A RARS1 RBBP4 RBFOX2 RBM10 RBM14 RBM15 RBM15B RBM17 RBM25 RBM28 RBM4 RBM5 RBM7 RBMX RCN1 RCN2 RFC1 RHOC RIC8A RIF1 RIOK1 RIOK2 RIPK2 RMDN3 RO60 RPA1 RPA3 RPF2 RPL10 RPL10A RPL11 RPL12 RPL13 RPL13A RPL14 RPL15 RPL17 RPL18 RPL18A RPL19 RPL21 RPL22 RPL22L1 RPL23 RPL24 RPL26 RPL26L1 RPL27 RPL27A RPL28 RPL29 RPL30 RPL31 RPL32 RPL34 RPL35 RPL36 RPL36AL RPL37A RPL38 RPL5 RPL6 RPL7 RPL7A RPL7L1 RPL8 RPLP0 RPLP1 RPLP2 RPN1 RPN2 RPP14 RPP25 RPP38 RPP40 RPS11 RPS12 RPS13 RPS16 RPS17 RPS18 RPS19 RPS19BP1 RPS2 RPS20 RPS21 RPS23 RPS24 RPS25 RPS26 RPS27A RPS27L RPS28 RPS29 RPS3A RPS4X RPS5 RPS7 RPS8 RPS9 RPSA RRBP1 RRP1 RRP12 RRP15 RRP1B RRP9 RSBN1 RSBN1L RTCA RTCB RTF1 RTRAF RUVBL1 RUVBL2 SAMM50 SAP30BP SARS2 SART1 SCAF11 SDC1 SEC24B SEC63 SENP3 SEPSECS SERBP1 SERPINB1 SERPINB9 SERPINH1 SET SETX SF1 SF3A3 SF3B1 SF3B2 SF3B4 SF3B6 SIRT1 SKIC8 SKP1 SLC25A1 SLC25A10 SLC25A11 SLC25A3 SLC25A5 SLC25A6 SLC3A2 SLC4A1AP SLIRP SLX9 SMARCA1 SMARCA4 SMARCA5 SMC1A SMC2 SMNDC1 SNRNP200 SNRNP40 SNRNP70 SNRPA SNRPA1 SNRPB SNRPB2 SNRPD1 SNRPD3 SNRPE SNU13 SNW1 SON SP140L SPOUT1 SPTB SPTBN4 SRBD1 SRC SRP14 SRP19 SRP54 SRP68 SRP72 SRP9 SRPK1 SRRM1 SRRM2 SRRT SRSF10 SRSF12 SRSF2 SRSF3 SRSF4 SRSF6 SRSF7 SRSF9 SSB SSR1 SSR4 SSRP1 ST13 STAU1 STAU2 STK24 STOML2 STRAP STT3A SUPT4H1 SUPT5H SURF2 SURF4 SURF6 SUZ12 SYNE1 TAF1 TAF7 TARDBP TBL2 TCOF1 TCP1 TDRD3 TEX264 TFRC THRAP3 THUMPD3 TIMM23 TMA16 TMEM167A TNPO1 TNPO2 TOE1 TOGARAM1 TOMM22 TOMM40 TOP1 TOP3B TOR3A TPM3 TPM4 TPR TRA2A TRA2B TRIM25 TRIM26 TRIM44 TRIP12 TRMT10C TRMT6 TRMU TSLIG3A TTC19 TTC27 TUBA1A TUBA1C TUBA4A TUBAL3 TUBB3 TUBB6 TUFM TUT1 TXN TXNDC5 U2AF1 U2AF2 UBA1 UBA52 UBE2H UBR4 UBTF UHRF1 UQCRC2 USO1 USP7 USP9X UTP14A UTP15 UTP20 UTP25 UTP3 VANGL1 VCP VDAC2 VDAC3 VEZF1 VIM VPS41 WDR12 WDR18 WDR36 WDR6 WDR77 XPO1 XPOT XRCC6 XRN2 YARS1 YBX1 YTHDC2 YTHDF2 YTHDF3 YWHAB YWHAE YWHAG YWHAH YWHAQ YWHAZ ZBTB11 ZC3H15 ZC3H18 ZC3H8 ZCCHC3 ZCCHC8 ZFP91 ZFR ZNF207 ZNF326 ZNF638 ZNF768 ZRANB2

Column: supp_M113.034173_mcp.M113.034173-1.pdf-2-PDGFRA
Caption: Supplemental Data
Genes (17): CSNK1E DDR2 EPHA2 LYN MAP4K4 MTIF2 NIPSNAP1 NIPSNAP2 NQO1 NQO2 QPRT RABGGTA RIPK2 RNF10 SRC TXN UBTF

Column: zjw1495.pdf-7-Unnamed_0
Genes (6): DDR2 EPHA2 FGFR2 LYN RIPK2 SRC

Column: zjw1495.pdf-7-Unnamed_9
Genes (5): DDR2 EPHA2 FGFR2 LYN SRC
